Paper: PMC6189171
Gene lists read by software from the paper's tables and supplementary files (Rummagene). Names were converted to human gene symbols, whatever the organism studied; row order is not kept.

Column: 41467_2018_6744_MOESM5_ESM.xlsx-Expression_level-Symbol
Caption: membrane recruitment19. To search for the surrogate ITAM, we used a loosely defined sequence Tyr-X-X-(Leu/Ile)-X(6-1**2**)  Supplementary Data 2
Genes (798): BUB1B, TMEM63B, CTNND1, ACAD9, NAA35, DEPDC5, AOAH, CLASP2, MON2, SENP2, SPNS3, EBPL, MYO1C, BET1, MYH10, PKN1, AGPAT5, ATP6V0A1, EPM2A, SCN8A, GTF2E1, ACKR5, MYH14, CACNA1C, CCNK, ZDHHC5, FAT3, RCC2, NPRL2, GRM5, GPR18, NSUN2, KLF9, DPY19L3, SNUPN, TSKU, RAP1GAP2, TUT4, PDCD1LG2, BDKRB2, MAG, ME2, GPR84, ENKUR, GTPBP4, ATP1A4, SMC3, PFKFB1, FAP, TMEM63C, ST7L, FNTB, JMY, RMND5B, AMIGO1, COPA, UBAP2L, MYO1A, MAN1A2, BRI3, NRXN3, ENTPD7, MTMR6, IQGAP2, PCDH18, PSME3, ZFHX4, PLXNA2, NCOR2, DNAJB9, RHOT1, CAPN13, ACTR8, FZR1, ATRX, TUBGCP3, B4GALT4, PRSS38, CCR4, VHL, CRNKL1, PLEKHM2, CD247, B3GNT6, P2RY14, SLITRK4, ATP1A3, COG8, ARHGAP32, MFSD8, NHLRC2, BCOR, SLC25A42, DOCK11, PHIP, TUBA8, B3GALT2, MYO5B, SLC6A6, NIPSNAP3B, IGHMBP2, SVOP, RDH10, DHX29, PLS1, PGAP1, FDPS, MYO1G, RORA, CTSA, C1QL3, BAIAP3, TRAPPC9, DAD1, MPP4, STAM2, VPS8, NLN, TMEM145, JUNB, POPDC2, MTR, SCN4A, CFH, BEST2, ABCA6, PHEX, NAT1, ST6GALNAC4, RAD18, CYFIP2, SLC2A4, CCR3, ADRB3, ESPNL, PRDX2, ALDH5A1, MYH6, GALT, HTRA2, CLEC16A, SESN2, SLC35C1, PRKG1, RNF217, TCP11L2, NMBR, GABRB1, SEC11A, LYST, MCOLN2, TMEM205, IARS1, LRIG3, TBC1D2B, MBTPS1, SLC11A1, TSPAN7, TRPM7, MGAT4B, LRRC19, UNC93A, AHI1, TANC2, ABCA7, SEMA3C, WDR19, SMARCA5, FRMD4B, LRRC17, PLXNB1, TRAPPC10, MFGE8, HRH2, PDE1A, SLC25A36, LRGUK, TTN, SDCBP, LDLR, CLPTM1, ZSWIM7, RALGAPB, SEMA6A, UBR1, TRANK1, ADCY7, CTSC, DOCK4, TAMALIN, CYSLTR2, ADD2, KPTN, DMXL1, MYO10, MAPKBP1, TPRA1, MAP2K7, TBC1D13, PSMD12, PFKFB4, NID1, MAP3K12, XKRX, PTGFRN, TLR4, DDAH1, MAN2A1, BCL6, RDX, KLB, B3GNT3, NCOA7, MYH3, MYO5A, MBOAT1, NOB1, NDUFC2, PTPRU, IFT56, DAB1, OASL, PSEN2, KCNMA1, COL12A1, OTC, ATP1A1, FANCM, NPAS2, PPP3CC, OSBPL10, DEXI, CTPS2, GPCPD1, DYNC2H1, NUP210L, ARFRP1, UBE3B, FNIP2, FYB1, MBOAT4, CPNE5, TMEM143, FAF2, DOP1A, TRIM27, ARID5B, ZNHIT6, ZC3HAV1, APPBP2, PTPRM, ASPM, LIN54, SLC12A6, EPRS1, CAPRIN2, CD3E, ALOX5, METTL9, CNR2, INO80C, ADCK1, ATP6V1E1, HLCS, ME1, HHIP, SLC12A4, TMEM216, KDR, NRM, LRRC47, UBAP2, POLE, GLB1, ST6GALNAC2, DOCK1, PLEC, DENND4B, ESYT1, MYH11, NUB1, LMF2, TSNAXIP1, PSME1, CACNA1S, GNPDA1, ADAM32, CSNK2A2, STAM, OTOP3, RXYLT1, SMARCA1, TAPT1, PRKDC, SLC37A2, B4GALT1, TMEM9B, GNPAT, SLC12A5, CNDP1, ELOVL1, AHCTF1, GPR137B, RASL12, BEST3, MELK, CYFIP1, GPR3, C1QL4, NCOR1, ERCC2, TYROBP, MGAT5B, NRXN1, GABRR1, ABCD1, GPR34, PIGB, ANKRD17, TSPAN18, ITM2B, FNIP1, SLC22A15, PLXNA1, PTCHD3, FBXO7, CPD, AS3MT, USP8, ALS2, NEK10, HEY1, CD96, PRDM11, CLGN, MOCOS, RASGRF1, HP1BP3, ITIH4, CYSLTR1, ACP5, RPL7, ABLIM1, PACC1, DOCK6, MTMR7, STK38, SLC7A13, ZSWIM6, PES1, SUGP2, TRNT1, RAP1GAP, ARV1, PPP3CB, CCR1, SLC17A7, KCNK3, CTSF, ATAD2, TTLL2, WDR13, SPG21, FRAS1, NBEA, CENPK, PAMR1, SLC25A19, SF3B1, GLUD1, CSF1R, GPR137, LRRC8A, CLPTM1L, CLTC, ZFP14, TSSK4, UBR2, LY75, DOCK3, WDR35, TIE1, RAPGEFL1, AURKB, TEX11, NPAS3, TSPAN11, BRWD3, GRK5, CTC1, LCP1, ZBTB33, RPS25, GLB1L2, AURKA, PEX10, FBXO21, B3GALNT1, PDCD4, TMCC3, ZBTB4, TRIB3, MANSC1, PCMTD1, B4GALT3, ABCB6, F2RL1, MYO9A, STK38L, PER2, SNRK, USP34, CCDC80, TECTA, ALDH7A1, WWOX, FICD, NDUFV3, SHCBP1, C1QL1, VPS52, PIGV, SGMS1, FAT4, KCTD19, CDK15, POLRMT, NAALAD2, SLC12A7, GRID2IP, IPO11, SEL1L, SPIRE1, PGS1, ATP13A3, DENND2C, RASGRF2, HECTD2, TMEM184C, DSN1, KALRN, MYH8, EXOC4, SLC25A14, UNC13C, TMX3, CACNA1B, KIF26B, CENPI, KIFAP3, CD36, EFCAB5, DICER1, CCDC88A, PRPF38A, OCRL, CSNK2A1, SLC17A8, TMEM130, DENND5A, ANO9, EXOC6, PLEKHH2, MGA, HAS3, RNF139, COG7, INTS7, NUP133, SERPINF1, HELLS, LACTB, TDRD7, MYO1B, ABCD4, GANC, FAM3B, FLT1, TSPYL2, CD81, PPP1R12A, ITPR2, ATF5, FBXO31, KRT24, DZIP3, MCOLN3, LAMB2, DPP4, MCOLN1, CD274, CDC23, METAP1, KRT222, ME3, UBE3C, KRT19, MSN, SFSWAP, CLSTN3, PDGFRB, KCTD13, POLD1, STXBP5L, ZZEF1, USP19, TMEM128, GAMT, TMEM101, PHKA2, SLC35A4, SNX25, MYH7B, CASP8AP2, ATP6V0A2, INTS8, PAQR9, PAOX, BSN, ANGEL2, TTLL7, MYH1, HDAC3, ABCA5, SAMD9L, HMOX1, CACNA1F, PAF1, FLAD1, OGDH, DEGS1, FADS2, ABHD13, ATP10D, PRPF8, CLIP4, ADCY6, CLSTN2, PRIM1, CDC14B, CDH23, DOCK5, RPL7A, CMBL, ZMYM4, SLC7A7, CRLS1, PTCD1, RPTOR, GYS1, FBXO38, HAUS4, ENPP3, TSG101, CD79A, PEX11A, GREB1, SMG5, PPP3CA, ARB2A, MYH4, JAGN1, TMEM86A, NAA25, SCARB1, CLMN, STT3A, MLH1, PRKRA, LMBRD2, ATM, INPP5E, SLC16A7, TTC7B, TIPARP, CPSF3, ELFN1, IPO4, SLC29A1, MTREX, SLC7A11, PSME2, CD79B, OLFM1, ABCD2, PHF10, KCNQ2, IPO13, EXOC6B, NPC2, VPS36, CDC14A, NAA15, ANXA11, ALG6, ATP1A2, EFS, CD3D, SF3A3, RCOR3, HDHD5, EMP2, JMJD1C, ATP8A2, PTPRK, GCGR, PHKB, SATB2, ARNT2, MFSD6, TBC1D9, PLCE1, SLC25A33, PTPRD, B4GALNT3, LRBA, CACNA1A, PLEKHM3, GRID1, ANAPC5, CARS2, MYO9B, TBC1D25, VILL, SLC16A4, PTCH1, TIMP3, RASA4, STOX1, AGTPBP1, MTMR2, EXOC1, UBA5, SECISBP2L, TDRD9, GPR50, SNX8, FOLH1, ATP6V0A4, GNPDA2, IQGAP1, CNP, DSC2, TRRAP, CCDC87, DCLRE1A, CDNF, MTRF1, SH2D7, MYCBP2, USP47, AMFR, GPR39, CD3G, CMTM8, GBE1, GSTK1, MYH9, TM6SF1, ENPP2, VPS33A, APOBEC1, ELFN2, LRPAP1, PDGFB, NECAP1, DYNC1H1, LMO2, PLS3, ADCY10, PPIP5K1, POLR2A, NACC1, CTSW, RENBP, FCER1G, ESRRB, CDK11B, ATP5PD, PPTC7, EXOG, TPP2, OXGR1, MS4A2, CACNA1D, CACNA1E, ITPR1, PLA2G7, NHP2, FGD5, KNTC1, NPAS4, LRRC8B, RLBP1, CPNE9, OPA1, ITGA9, GPR61, URGCP, PTPN3, FAM162A, PTPN23, RPS10, RPS3, GABRB3, FLT3, SEMA4G, TFRC, NLRX1, DIP2B, EDEM3, ZNFX1, PSMD11, DIP2A, P2RY1, PPIP5K2, DOCK2, MAP3K13, NBEAL2, ZFYVE27, INO80, PLEKHH3, NDUFS6, HSPH1, GJA8, DSP, CD109, PIGU, ATR, SNX27, ADAMTS13, NOL11, SLC16A14, NDRG1, ZDHHC23, NF2, EFCAB9, KCND3, PLVAP, PANX1, NSUN7, SLC7A6, TRPM6, TRAK1, TUT7, CSTF1, MGAT4A, IGSF10, UTP20, ADCY3, GCLC, EZR, PEX1, UGCG, B3GNT7, CCNF, MYO1D, MYH7, RASAL3, CCT7, DTWD1, BEST1, TTC27, MYO1H, SLC25A30, PIGR, AQR, ANGPT1, DENND5B, ZNF292, TRIM65, PPP4R4, TLR1, GREB1L, FRMD4A, CTR9, TRIM16, RETREG3, BRWD1, FARSB, TTC39B, ANK1, SLC45A1, SERPIND1, FBXL13, CHST1, ELMO1, SCN5A, GLIS1, PRKAG1, RETREG2, TSEN54, SCD, RNF145, SQOR, ACTR2, RFX8, GNE
